Gene lists read by software from the paper's tables and supplementary files (Rummagene). Names were converted to human gene symbols, whatever the organism studied; row order is not kept.

Genes (10): FZD9, JARID2, HDAC1, LRP5, EZH2, DNMT1, TCF3, CBX7, HDAC2, TCF4
Column: etm-20-05-09160.nxml--Unnamed_0
Caption: protein-5 (LRP5), β-catenin, T-cell factor 3 (TCF3), T-cell factor 4 (TCF4), c-myc and cycD2 (**Table III**)  Genes differentially expressed between colorectal cancer cell lines and the CCC-HIE-2 cell lineGene symbolFZD9LRP5β-cateninTCF3TCF4c-myccycD2JARID2CBX7EZH2DNMT1HDAC1HDAC2

Paper: PMC7480130
